Paper: PMC12524533
Source: Rummagene, which extracts columns of genes from supplementary tables. Genes are given as human symbols even where the study used another organism, and not in the table's order.

Column: ijms-26-09313.nxml-Table_1-Isoform
Genes (7): DUOX2, CYBB, DUOX1, NOX5, NOX4, NOX1, NOX3
